Paper: PMC6863931
Gene lists read by software from the paper's tables and supplementary files (Rummagene). Names were converted to human gene symbols, whatever the organism studied; row order is not kept.

Column: Table_3.DOCX-0-Name
Caption: Click here for additional data file
Genes (98): ABCB4 ABCD4 ABCG5 ACE ACO1 AKR1B10 AKR1C1 AKR1C2 APOA1 APOA4 AQP1 BACH2 BMP4 CAT CBS CCKAR CCR4 CD36 CLCN5 COPA CP CTLA4 CUBN DES DHFR EPCAM ETS1 EZR FGF10 FUT2 GHRL GHSR GKN1 GNMT GUCY2C HLA-DPB1 HLA-DQA2 HLA-DQB1 HRH2 IL15 IL21 KCNQ1 LDLR LEP LRP2 MAOA MEP1A MTHFR MTR MTRR MUC4 MUC6 MYO5B NPR3 NPY NR1H2 OXT OXTR P2RX7 PARP1 PBLD PLS1 PON1 PPARGC1A PRSS3 PTGER3 PTH1R PYCARD RBP4 RUNX3 SCARB1 SCT SERPINA1 SERPINA3 SGK1 SLC22A5 SLC2A2 SLC2A5 SOD1 SOX9 SST SSTR1 SSTR2 STRAP SULT2A1 TCN2 TFF1 TGM2 TKT TLR4 TLR9 TNF TNFRSF14 TRPV1 TYMP UGT1A1 VDR ZMIZ1

Column: Table_2.DOCX-0-Name
Caption: 2. The names of the individual genes per gut function are depicted in the **Supplementary Tables 2**  Click here for additional data file
Genes (37): ABCB1 ASPG CASK CD14 CSF3 DRD2 EPCAM FLNA FOXP3 GCG GDNF GHRL GHSR GNRH1 GUCY2C IFNA2 IFNG IL1A IL1RN KIT LTF MDK MED12 MYO5B OPRM1 OXT POMC PON1 PTAFR PTGER3 SPINT2 SSTR2 SULF1 TNF TNFRSF10A TRPV1 TYMP

Column: Table_4.DOCX-0-Name
Caption: Click here for additional data file
Genes (209): ABCB11 ABCB4 ABCB6 ABCC2 ABCD4 ABCG5 ACO1 ACTN4 ADCYAP1R1 ADD1 ADRB2 AGT AHNAK AJUBA AKR1B1 AKR1C1 AKT1 ANXA1 ANXA2 APC APOA1 APOA4 AQP3 ASH1L ATP1A1 ATP1B1 AVP BAIAP2L1 BMP4 BMPR2 CADM1 CALB2 CALCA CASK CAT CBS CCND1 CD14 CD2 CD226 CD36 CD3E CDC42 CDH1 CDH2 CDH3 CDH5 CDK4 CEACAM1 CFL1 CLCN5 CLDN1 CLDN11 CLDN3 CLDN4 CLDN7 CLDN9 CLIC4 CNN2 CNN3 CNTNAP2 CORO1A CP CSF3 CSK CTNNA1 CTNNA2 CTNNA3 CTNNB1 CUBN CYP17A1 CYP24A1 DAG1 DES DHFR DSC1 DSC3 EPB41L3 EPCAM EZR FABP7 FAT1 FAT2 FGF13 FGFR4 FLCN FLNA FLOT1 FOXP3 FUT2 GJA1 GJA4 GJB1 GJB2 GJB5 GNMT GUCY2C GYPC HPN IFNA2 IFNG IGSF5 IL1A IL1RN IL6 ILK INS IQGAP1 ITGA5 ITGA6 ITGB1 JUP KCNJ11 KCNQ1 KIT KRIT1 KRT18 KRT8 LDLR LEP LIN7A LRP2 LSR LTF LYN MAGI1 MAGI2 MAOA MAP2K2 MLC1 MTDH MTHFR MTR MTRR MUC4 MUC6 MYO5B NCR3 NDRG1 NECTIN1 NR3C1 OCLN OXT OXTR P2RX7 PACSIN2 PAK1 PARK7 PARP1 PATJ PBLD PGM5 PIK3R1 PKP1 PKP3 PLCG1 PLEKHG5 PLS1 PODXL POMC PON1 PRKCD PRKCZ PTH1R PTHLH PTPN6 PTPRJ PTPRK PVR PYCARD RBP4 RHOA RIGI SCARB1 SERPINA1 SERPINA3 SH3KBP1 SKAP1 SLC22A5 SLC2A1 SLC2A2 SLC2A5 SLC4A1 SMAD7 SOD1 SOX9 SPINT2 SPTBN4 SST STARD10 STRAP SYMPK TBCE TCN2 TEK TFF1 TGFBR1 TJP3 TKT TLN1 TLR4 TLR9 TNF TNFRSF11B TNFSF11 TWF1 UBA1 VAV1 VDR

Column: Table_5.DOCX-0-Name
Caption: names of the individual genes per gut function are depicted in the Supplementary Tables 2–**5**  Click here for additional data file
Genes (661): A4GALT ABCB1 ABCB11 ABCB4 ABCC2 ACE ACKR1 ACTL9 ACTN4 ADA ADCY2 ADCY7 ADCYAP1R1 ADD1 ADIPOQ ADRB2 AGR2 AHNAK AHR AIRE AJUBA AKR1B1 AKT1 ALB ALDH2 ALOX5 ALYREF ANXA1 ANXA2 AOC3 APC APC2 APOA1 APOL6 AQP1 AQP3 ARAP3 AREG ARG1 ARG2 ARHGAP4 ARHGDIA ARHGDIB ARID1A ASAP1 ASH1L ASPG ATF3 ATP1A1 ATP1B1 BACH2 BAG3 BAIAP2L1 BATF3 BAX BBC3 BCL2 BGLAP BIRC2 BIRC3 BMPR2 C1R C1S C3 C8A C8B C9 CADM1 CALB2 CAPN14 CARD11 CARD9 CASK CASP3 CASP8 CAT CCDC80 CCDC88B CCL11 CCL17 CCL2 CCL20 CCL22 CCL24 CCL3 CCL3L3 CCL4 CCL5 CCL8 CCN2 CCNA1 CCND1 CCR3 CCR5 CCR6 CCT3 CCT5 CCT6B CCT7 CD14 CD2 CD209 CD226 CD28 CD36 CD3E CD4 CD46 CD81 CDC42 CDH1 CDH17 CDH2 CDH3 CDH5 CDHR3 CDK4 CDKN1A CDKN1B CEACAM1 CFD CFH CFHR3 CFL1 CFP CHI3L1 CISH CLDN1 CLDN11 CLDN3 CLDN4 CLDN7 CLDN9 CLEC5A CLIC1 CLIC4 CNN2 CNN3 CNTNAP2 COPS6 CORO1A CP CPS1 CR1 CRP CRYL1 CSF2 CSF3 CSK CST1 CTNNA1 CTNNA2 CTNNA3 CTNNB1 CX3CR1 CXCL1 CXCL10 CXCL12 CXCL14 CXCL8 CXCR1 CXCR2 CXCR3 CXCR4 CYLD CYP2A6 CYP3A4 CYSLTR1 CYSLTR2 DAG1 DCTN4 DDX60 DEFA5 DEFB4A DES DHCR24 DNAH5 DNAJC7 DNMT1 DNMT3A DSC1 DSC3 EDN1 EHMT2 EIF2AK2 EIF3B EIF4A1 EIF4EBP1 EIF6 EMG1 EMSY ENO1 EPB41L3 EPCAM F12 F2 F2RL1 FABP7 FAS FAT1 FAT2 FBLN5 FCER1A FCER2 FCGR2A FCGR2B FGF10 FGF13 FGFR4 FLCN FLG FLNA FLOT1 FN1 FOXP3 FTCD FUT2 GADD45A GBP1 GC GCG GHRL GJA1 GJA4 GJB1 GJB2 GJB5 GLB1 GNA13 GNAS GNRH1 GRPEL1 GSDMB GSK3B GSN GSTM1 GSTP1 GTF3A GUCY2C GYPA GYPC HAVCR1 HBB HBEGF HDGF HERC2 HERC5 HERC6 HFE HGF HLA-B HLA-C HLA-DPA1 HLA-DPB1 HLA-DQA1 HLA-DQB1 HLA-DRA HLA-DRB1 HLA-G HMGB1 HMGCR HMOX1 HNMT HP HPN HRH1 HSD11B2 HSP90AA1 HSP90AB1 HSPA5 HSPA9 HSPB1 HSPD1 HSPH1 ICAM1 ID3 IFI27 IFI35 IFI44 IFI44L IFI6 IFIH1 IFIT1 IFIT2 IFIT3 IFIT5 IFITM3 IFNA1 IFNA2 IFNAR1 IFNAR2 IFNB1 IFNG IFNGR1 IFNL3 IGF1 IGSF5 IKBKG IKZF1 IKZF3 IL10 IL10RA IL10RB IL12B IL13 IL15 IL17A IL18 IL1A IL1B IL1RN IL2 IL21R IL23R IL2RA IL31 IL33 IL33R IL4 IL4R IL5 IL6 IL7R ILF2 ILK IPO7 IQGAP1 IRAK3 IRAK4 IRF5 IRF7 IRGM ISG15 ITGA4 ITGA5 ITGA6 ITGAL ITGAM ITGB1 ITGB6 JAK2 JUP KCNJ11 KIF3A KIR3DL1 KIT KMT2C KNG1 KPNB1 KRAS KRIT1 KRT18 KRT19 KRT8 LAMP3 LDLR LEP LEPR LIN7A LMNA LOX LOXL2 LPL LSP1 LSR LSS LTA LTB4R LTBR LTC4S LTF LY6E LYN MADCAM1 MAGI1 MAGI2 MAP2K2 MAPK1 MAPK3 MAPK8 MASP2 MAZ MBL2 MC3R MCL1 MDM2 MICB MIF MLC1 MMP10 MMP2 MMP9 MPO MS4A2 MTDH MTHFR MUC4 MUC6 MUC7 MUCL3 MX1 MX2 MYB MYC MYO5B NAMPT NCR3 NCSTN NDRG1 NECTIN1 NGF NLRP3 NOS2 NOS3 NPC1 NPSR1 NPY NQO1 NR1H4 NUP88 NUTF2 OAS1 OAS2 OAS3 OASL OCLN ODC1 OPRM1 ORMDL3 OVOL1 OXTR P2RX7 PACSIN2 PAK1 PARK7 PARP1 PARP12 PATJ PBLD PBX1 PC PDE12 PDE4B PDE4D PEG3 PGM5 PHF11 PHOX2B PIK3R1 PKP1 PKP3 PLA2G4A PLA2G7 PLAT PLAU PLCE1 PLCG1 PLD2 PLEKHG5 PLSCR1 PODXL POMC POSTN PPARA PPARG PPIB PPP2CA PRDM1 PRDX1 PRKCA PRKCD PRKCE PRKCZ PRKD1 PRKN PRPF8 PSEN1 PSENEN PSMA4 PSMA5 PSMA6 PSMB10 PSMB4 PSMC3 PSMC5 PSMD13 PSMD3 PSMD6 PSMD8 PSME1 PSME2 PSME3 PSME4 PTCH1 PTEN PTGDR PTGDR2 PTGER2 PTGIR PTGS1 PTGS2 PTPN2 PTPN22 PTPN6 PTPRC PTPRJ PTPRK PTPRZ1 PVR PYHIN1 RAB11B RAB32 RAD50 RAG1 RAN RANBP1 RANBP2 RAPGEF3 RASSF1 RBP4 RELA RET RHOA RIGI RNASE3 RNF43 ROBO2 RSAD2 RTP4 S100A8 SALL3 SAMD9 SARM1 SCARB1 SCGB3A2 SCN8A SCN9A SCO2 SELE SELP SERPINA1 SERPINA3 SERPINE1 SERPINF1 SERPING1 SF3A3 SFPQ SFRP1 SFRP2 SH3KBP1 SIGLEC1 SIGMAR1 SIRT1 SIVA1 SKAP1 SLC10A1 SLC11A1 SLC22A3 SLC22A4 SLC22A5 SLC22A8 SLC2A1 SLC2A2 SLC30A4 SLC39A1 SLC39A14 SLC39A4 SLC4A1 SMAD3 SMAD4 SMAD7 SMARCA4 SNRPD3 SOD1 SOD2 SOX9 SP110 SPHK1 SPINK5 SPINT2 SPRR2B SPTBN4 SRC SRF SRSF1 SRSF9 ST3GAL4 STARD10 STAT1 STAT3 STAT6 STRAP SYMPK TAF9 TAGAP TBCE TBX21 TBXA2R TCF3 TCF7 TDRD7 TEK TENM3 TF TFF1 TFRC TGFA TGFB1 TGFBR1 TICAM1 TIMP3 TIRAP TJP3 TLN1 TLR1 TLR2 TLR3 TLR4 TLR5 TLR9 TMC6 TMC8 TNC TNF TNFAIP6 TNFRSF18 TNFSF10 TNIP1 TOR1B TP53 TREM2 TREX1 TRIM22 TRIM5 TRPA1 TRPV1 TSLP TST TWF1 TYK2 TYROBP U2AF1 UBA1 UBE2L3 UBE2L6 UNC93B1 UPP1 VAMP7 VAMP8 VAV1 VCAM1 VEGFA VNN1 VNN2 WDR36 XAF1 XPNPEP2 YY1 ZCCHC2 ZMPSTE24 ZNF365
